Paper: PMC5918594 (part 3 of 6)
Source: Rummagene, which extracts columns of genes from supplementary tables. Genes are given as human symbols even where the study used another organism, and not in the table's order.

Column: JLB-103-681-s007.xlsx-Supplemental_Table_2-Unnamed_66
Caption: Supporting Information  Click here for additional data file
Genes (1659): A4GNT, AAR2, ABAT, ABCA1, ABCF3, ABCG2, ABI3, ABL2, ABLIM2, ABRAXAS2, ACACB, ACBD7, ACER2, ACMSD, ACO2, ACOT9, ACSF2, ACTB, ACVR2A, ACVR2B, ADAM9, ADAMTS14, ADAMTSL4, ADCK2, ADGRE3, ADGRL4, ADH6, ADH7, ADORA2B, ADSL, AGO2, AGO4, AGPAT2, AHSA1, AIFM1, AIMP2, AK7, AKAP13, AKAP8, AKNA, AKR1B10, ALCAM, ALDH18A1, ALDH1A1, ALDH2, ALG6, ALKBH2, ALYREF, AMBRA1, AMDHD1, AMH, ANAPC5, ANAPC7, ANG, ANGEL1, ANGPT4, ANKRD2, ANKRD27, ANKRD30BL, ANKRD34C, ANKRD37, ANKRD52, ANKS4B, ANP32A, AOC3, APBA1, APH1B, APLF, APOH, AQP10, ARFGAP3, ARHGAP21, ARHGAP25, ARHGDIA, ARHGEF6, ARIH1, ARIH2, ARL5C, ARL8B, ARMC3, ARMC6, ARMCX5-GPRASP2, ARNT2, ARSB, ARSG, ASAH1, ASAP2, ASB12, ASB17, ASB8, ASCL3, ATAD1, ATG101, ATG13, ATG16L1, ATOSA, ATP1A3, ATP1B4, ATP2A1, ATP2C1, ATP4B, ATP5F1B, ATP5PF, ATP6V1G3, ATP7B, ATP8B2, ATP8B4, ATRNL1, AVPI1, AXDND1, BAIAP2, BBS12, BBS2, BBS4, BBS5, BCAS3, BCS1L, BEGAIN, BLTP3B, BMPR2, BNIPL, BOLA3, BOP1, BRD3OS, BRINP1, BRIX1, BRWD1, BSPH1, BST1, BTBD19, BTG3, BTG4, BZW2, C11orf68, C11orf91, C16orf95, C17orf58, C19orf47, C1GALT1C1, C1QBP, C1orf141, C1orf146, C1orf21, C1orf210, C2CD4C, C2orf80, C3orf70, C6orf141, C6orf163, C7orf25, C8orf88, CA7, CA8, CABP1, CACFD1, CACNB1, CACUL1, CALCOCO1, CALML3, CALY, CAMK4, CAMKK1, CANX, CAPN10, CARD14, CARMIL3, CASP10, CATSPERT, CBARP, CBFA2T3, CBL, CBLN3, CBR3, CBS, CBX3, CC2D2B, CCDC124, CCDC126, CCDC137, CCDC170, CCDC183, CCDC27, CCDC30, CCDC57, CCDC59, CCDC69, CCDC83, CCDC91, CCL1, CCL3, CCL3L1, CCL3L3, CCL4, CCL4L2, CCN4, CCNB3, CCNDBP1, CCNG2, CCNK, CCSER2, CCT2, CCT3, CCT4, CCT6A, CCT7, CCT8, CD40, CD48, CD52, CD72, CD86, CDADC1, CDC14B, CDK19, CDKN1B, CDX4, CDYL2, CELA2B, CELF6, CEMIP, CENPP, CEP152, CEP295, CEP350, CEP85, CERCAM, CFAP20, CFAP45, CFAP70, CFAP95, CFD, CHAC2, CHCT1, CHD2, CHIC2, CHM, CHMP1A, CHMP1B, CHPT1, CHRM1, CHRNB1, CHST2, CHTF8, CIRSR, CISD2, CISH, CKS1B, CLCF1, CLDN14, CLDN23, CLEC12A, CNGB3, CNNM2, CNOT11, CNOT9, CNTD1, CNTN6, CNTNAP5, COG7, COL16A1, COL24A1, COL5A1, COLEC10, COLGALT2, COPG1, COQ4, COQ7, COQ8A, COX14, COX20, CP, CPAP, CPM, CPQ, CPVL, CR1, CRACD, CRB1, CREBRF, CREG1, CRELD1, CRLF2, CRY1, CRYBG3, CRYGC, CS, CSE1L, CSF1, CSF3, CSF3R, CSK, CST3, CSTF2, CTPS1, CTSA, CTSF, CTSS, CXCL12, CXCL13, CXCL8, CXCR4, CYBRD1, CYCS, CYP2A7, CYP2U1, CYP4A11, CYP4F8, CYRIA, CYSLTR1, DACH2, DAP3, DAPK2, DARS2, DAW1, DAXX, DBT, DCAF1, DCAF13, DCAF5, DCANP1, DCP2, DCTPP1, DCUN1D5, DDR2, DDX21, DEDD2, DEF8, DEFA3, DEFB114, DEFB125, DEFB131A, DEFB132, DENND1A, DENND3, DENND6B, DENR, DERL2, DGCR8, DGKA, DHCR24, DHFR, DHRS3, DHX15, DHX16, DHX35, DHX40, DHX9, DIAPH1, DISP1, DISP2, DLX1, DMC1, DMRTC2, DNAH17, DNAI3, DNAJA3, DNAJB9, DNAJC18, DNAJC2, DNAJC3, DNAL1, DNASE1L2, DNASE2, DNM1, DNTTIP2, DOCK11, DPY19L1, DRAM1, DRAM2, DRC2, DRD5, DRICH1, DSG4, DTHD1, DTNB, DTWD1, DUOXA1, DUS1L, DUS2, DZIP1L, ECHDC1, EDC4, EDN3, EEF1D, EFHC1, EFNA5, EFR3B, EGLN3, EGR2, EIF1AD, EIF2B1, EIF3A, EIF3C, EIF3J, EIF3M, EIF4A3, EIF4EBP2, EIF4ENIF1, EIPR1, ELANE, ELAVL4, ELF1, ELMOD3, ELP5, EMCN, EME2, ENO3, ENPP2, EPB41L1, EPM2A, EPRS1, ERBB3, ERI1, ERICH6, ERO1B, ESR1, ETDB, EXOC3L4, EXOC5, EXOSC2, EXOSC8, F2RL1, F3, FABP4, FABP5, FADD, FAIM2, FAM110A, FAM13A, FAM178B, FAM181B, FAM47A, FAM89A, FAM8A1, FANCE, FASTK, FASTKD1, FASTKD2, FASTKD3, FBF1, FBL, FBLIM1, FBLN1, FBXL19, FBXL20, FBXL6, FBXO16, FBXO28, FBXO39, FBXO45, FBXO9, FBXW12, FCAMR, FCMR, FDCSP, FDX2, FERD3L, FFAR2, FFAR4, FGD4, FIP1L1, FKBPL, FMNL3, FMO5, FMR1NB, FOLR3, FOS, FOXB1, FOXB2, FPR3, FRG2B, FRMD4A, FRY, FSCN1, FSD2, FTSJ3, FUCA1, FYCO1, FZD3, G3BP1, G6PC2, GAB2, GABRA6, GADD45GIP1, GAGE10, GALNT1, GALNT16, GALT, GARRE1, GASK1B, GATAD2A, GATD1, GATD3, GBP6, GCH1, GCKR, GCM2, GDE1, GDF3, GEMIN4, GFM2, GGCT, GGH, GGT6, GH1, GINM1, GJA5, GLB1L, GLYATL3, GMEB2, GMNC, GMPPB, GMPR2, GNAQ, GNB5, GNG7, GNL2, GNL3, GNPAT, GNPDA1, GOLGA1, GOLGA8S, GOLGA8T, GOLGB1, GOLM2, GOLPH3L, GP1BA, GPHN, GPN1, GPNMB, GPR155, GPR160, GPR183, GPRC5D, GPRIN1, GREB1, GREB1L, GRK3, GRM8, GSR, GSS, GSTA1, GSTO1, GSX2, GTF2A1, GTF2IRD2, GTF3C4, H3C6, H6PD, HADH, HAMP, HAVCR2, HBP1, HBQ1, HCFC2, HCN1, HDAC2, HDC, HDHD5, HEATR3, HECA, HELQ, HELZ, HEMGN, HEXA, HEXB, HEY1, HFE, HGH1, HHAT, HHIPL1, HIC1, HIC2, HIPK2, HJV, HLA-G, HMG20B, HMGXB4, HMOX1, HMX2, HNRNPAB, HNRNPC, HNRNPM, HOXA1, HOXA2, HOXD11, HOXD8, HP, HRAS, HSBP1L1, HSD17B10, HSD17B14, HSD17B7, HSDL2, HSFY2, HSP90AA1, HSPA9, HSPBAP1, HSPBP1, HSPD1, HSPH1, HTR3A, HTR3E, HYAL2, HYKK, ICAM1, ICOS, ICOSLG, ID2, IDH3B, IDI2, IFI30, IFITM10, IFNAR1, IFNAR2, IFNB1, IFNGR1, IFNK, IFT56, IGBP1, IGF1, IGF1R, IGFL4, IGFLR1, IGLON5, IGSF22, IL10RB, IL17RC, IL18RAP, IL20RA, IL20RB, IL22RA2, IL4, ILDR2, ILF2, ILF3, IMPDH2, ING4, INKA2, INPP5E, INSRR, INSYN2A, INTS10, INTS13, INTS2, INTS3, INTS7, IPO11, IPO4, IPO5, IQGAP2, IRAK2, IRGQ, IRX6, ISCU, ISG20L2, ITGA1, ITGAE, ITGB1BP1, ITM2B, JAM3, JMJD1C, JMJD7-PLA2G4B, JMY, JPH2, KAT2A, KAZALD1, KBTBD3, KCND2, KCNE1, KCNE4, KCNE5, KCNH4, KCNJ13, KCNK13, KCNK2, KCNMB1, KCNN4, KDM1B, KDM5A, KDM5B, KHDC1, KIAA2013, KIF13A, KIF26A, KIR3DL1, KIT, KIZ, KL, KLF12, KLF6, KLHDC4, KLHDC7A, KLHL24, KLHL36, KLRC3, KRABD2, KRR1, KRTAP12-2, KRTAP9-1, L1CAM, LAD1, LAMP2, LAMTOR1, LANCL2, LARS1, LAS1L, LATS2, LCE3B, LCORL, LDHA, LEMD1, LEO1, LEPR, LEPROTL1, LHCGR, LHFPL5, LHX1, LIG3, LILRB1, LIMS3, LIN28A, LIN28B, LMNB2, LMO7, LONP1, LPCAT3, LPXN, LRIG1, LRIT2, LRP1, LRP5, LRPPRC, LRRC17, LRRC40, LRRC59, LRTM3, LRWD1, LST1, LYAR, LYPD6, LYRM9, LYZ, MACF1, MAGEC2, MAK16, MAL, MAML3, MAMLD1, MANBA, MAP3K14, MAPK15, MAPKAPK3, MAPKBP1, MARF1, MAST3, MBD1, MBD2, MBD5, MBP, MCC, MCL1, MCOLN2, MDFIC, MED19, MEFV, MEGF9, MEIOSIN, MEIS1, MESD, MET, METTL18, MFSD11, MFSD2A, MFSD6, MGAT1, MIF4GD, MINDY3, MIPOL1, MIS18A, MIS18BP1, MKNK2, MLNR, MLST8, MMP16, MMP19, MMP2, MNT, MORC1, MORF4L2, MOSMO, MOSPD2, MOV10L1, MPP1, MPP3, MPZL1, MRM2, MRPL21, MRPL36, MRPL39, MRPL4, MRPL47, MRPL9, MRPS16, MRPS17, MRPS34, MRPS5, MRTFB, MS4A14, MS4A4A, MS4A6A, MS4A7, MSL3, MSR1, MST1, MTA2, MTCH1, MTCL3, MTERF3, MTF1, MTFP1, MTHFD1L, MTHFD2, MTRES1, MTRR, MTUS1, MUC1, MUC15, MUC7, MUS81, MUTYH, MXI1, MXRA7, MYADM, MYBPH, MYLK4, MYMK, MYO19, MYO1E, MZT2A, NAA15, NAA35, NAA40, NAB1, NAE1, NATD1, NBEAL2, NBPF26, NBPF8, NBR1, NCAM1, NCBP1, NCBP2AS2, NCEH1, NCOA2, NCR1, NCR3LG1, NDC1, NDFIP1, NDRG2, NDST3, NDUFA6, NDUFAB1, NDUFAF4, NDUFAF5, NDUFS3, NDUFV1, NDUFV3, NEBL, NEDD9, NEK8, NFKBIA, NGB, NGEF, NIFK, NIP7, NKIRAS2, NKRF, NKX3-1, NMB, NME1-NME2, NMRK1, NMU, NOL10, NOL12, NOLC1, NOP14, NOP16, NOP53, NOP56, NOP58, NOXRED1, NPHS2, NPM3, NPSR1, NQO2, NR1D1, NR1H2, NR2C2AP, NR3C1, NR4A1, NRAS, NRDC, NSF, NSL1, NSMAF, NT5C1A, NTMT1, NUAK1, NUCB1, NUDC, NUDT15, NUDT5, NUMA1, NUP188, NUP88, NUP93, NUP98, NUS1, NXF2B, NXPH4, NYAP1, NYAP2, OBI1, OBP2A, OCSTAMP, ODAD4, OFD1, OGFRL1, OLFM2, OLFM4, OPA1, OPRD1, OR10A7, OR10H1, OR10R2, OR13C9, OR13F1, OR2A2, OR2AG1, OR2M2, OR2M4, OR2M7, OR2T4, OR2V2, OR4C12, OR4L1, OR4X2, OR51B6, OR51F1, OR52W1, OR56B4, OR5B12, OR5B21, OR5H1, OR5H14, OR5L1, OR5L2, OR6A2, OR6K6, OR8B12, OR8B3, OR8B8, OR8K1, ORAI3, ORM2, OS9, OSBPL1A, OSBPL5, OSTCP2, OTOG, OVOL3, OXNAD1, OXTR, P2RX4, P2RX7, PABPC5, PAFAH1B3, PAFAH2, PAGE4, PAICS, PAIP2, PAK1IP1, PALB2, PAN2, PAN3, PAPOLB, PARN, PARP12, PASK, PATE4, PAWR, PBX3, PBXIP1, PC, PCBP4, PCCA, PCDH12, PCDH18, PCDH20, PCDHB1, PCDHB16, PCDHB2, PCDHB8, PCYOX1, PDCD11, PDCD4, PDCD5, PDE1B, PDE4A, PDK3, PDK4, PDPR, PDSS1, PDXP, PDZK1IP1, PEA15, PECR, PELI2, PEPD, PEX10, PEX11A, PFDN2, PFKFB2, PFKL, PFKM, PGAM2, PGAM5, PGBD5, PGLYRP1, PGLYRP3, PGM2, PGRMC1, PHAX, PHF2, PHF20, PHF3, PHF5A, PHYH, PI4K2A, PIGT, PIGU, PIH1D2, PIM2, PINX1, PIP4K2B, PITPNM1, PJA1, PKD2, PKM, PLA2G5, PLBD2, PLD1, PLEK, PLEKHB2, PLG, PLIN2, PLK3, PLS3, PLXNA4, PMM2, PMS2, PNPLA4, PNRC1, POFUT1, POGLUT2, POLA2, POLG, POLH, POLR1C, POLR1E, POLR1G, POLR2D, POLR3G, POLR3H, POLR3K, POM121L2, PON2, PON3, POP1, POU5F1B, POU5F2, PPM1G, PPM1M, PPP1R10, PPP1R7, PPP2R1B, PPP2R3A, PPP2R5C, PPT1, PRAMEF22, PRDM6, PRELID2, PRELID3B, PREP, PRKAA2, PRKCG, PRKG2, PRMT1, PRMT5, PRND, PRNP, PRORP, PRPF4, PRR3, PRRC2B, PRSS57, PSD2, PSEN1, PSMB6, PSMB9, PSMC3, PSMC6, PSMD11, PSMD8, PSME3, PTGDS, PTGER4, PTGES, PTGES3L-AARSD1, PTGIR, PTGIS, PTPN22, PTPN4, PTPRC, PTPRQ, PTS, PTTG1, PUSL1, PWP1, QKI, QPCTL, RAB14, RAB31, RAB35, RAB40C, RAB44, RAB8B, RAB9B, RABEP1, RAD51C, RAE1, RAI1, RAMAC, RAN, RANBP17, RANBP6, RARS1, RASA1, RASGRP1, RB1CC1, RBBP7, RBM17, RBM38, RBM41, RBMS2, RBP7, RBPMS, RECK, REEP5, REL, RELL1, RELT, REPS2, RERGL, RETREG3, REV3L, RFC2, RFC4, RFFL, RFT1, RGL3, RGPD3, RGS2, RGS3, RGS9, RGSL1, RHCG, RIBC2, RIDA, RIMKLB, RIMS4, RIN2, RING1, RIOK2, RLIG1, RMDN1, RMI1, RNASE8, RNASEL, RNASET2, RND3, RNF126, RNF13, RNF130, RNF135, RNF144B, RNF145, RNF149, RNF169, RNF217, RNF31, ROCK1, ROM1, RPAP1, RPGRIP1, RPL23A, RPL36A-HNRNPH2, RPL8, RPN2, RPP14, RPRD2, RPS20, RPS26, RPS6KA6, RREB1, RRM2B, RRP12, RRP9, RSF1, RSPH3, RTL5, RUNX2, RUVBL1, RUVBL2, S100P, SAAL1, SAE1, SAMD14, SAMHD1, SARAF, SARM1, SAT2, SATB1, SATL1, SBF2, SC5D, SCARB2, SCG2, SCGB1D1, SCML2, SCO2, SCT, SDC2, SEC13, SEC22B, SEC61B, SEC62, SECISBP2L, SEH1L, SEL1L, SELENOM, SELENON, SEMA3E, SEMA4G, SEMA5B, SEPTIN4, SERBP1, SERINC1, SERINC5, SERPINB11, SERPINF1, SESN1, SETD2, SETMAR, SF3B2, SGCE, SGTA, SH3BP1, SH3BP4, SHC2, SHCBP1L, SHISA3, SHISA9, SHMT2, SHPK, SIK2, SIPA1, SIPA1L2, SIRPB2, SIX6, SKA2, SLAMF9, SLC10A4, SLC11A1, SLC11A2, SLC13A5, SLC14A2, SLC15A5, SLC16A10, SLC16A5, SLC16A6, SLC1A2, SLC22A9, SLC24A3, SLC25A11, SLC25A17, SLC25A25, SLC25A5, SLC27A4, SLC2A4RG, SLC2A6, SLC35A2, SLC35A5, SLC35B3, SLC35C1, SLC36A4, SLC38A10, SLC38A9, SLC49A4, SLC4A10, SLC52A2, SLC7A1, SLC7A14, SLC7A2, SLC7A9, SLCO1B3, SLU7, SLX4, SLX9, SMAD3, SMAP2, SMARCA4, SMC6, SMIM12, SMIM29, SMIM30, SMIM5, SMOC2, SMPX, SNED1, SNRPA, SNRPD1, SNRPF, SNRPN, SNTA1, SNX12, SNX13, SNX17, SNX18, SNX21, SNX22, SNX6, SOCS1, SOCS3, SOCS5, SOD2, SORL1, SOX13, SOX4, SP1, SPANXN2, SPANXN5, SPARCL1, SPATA16, SPATA22, SPATA24, SPDYE4, SPEM1, SPG11, SPIN1, SPIN3, SPINDOC, SPRYD7, SPSB3, SRC, SRD5A1, SRI, SRM, SRP68, SRPX2, SRSF2, SSBP4, SSH3, SSRP1, SSTR1, ST6GALNAC2, ST8SIA4, STAB1, STAM2, STARD8, STAT4, STAT5B, STIM1, STK17B, STK32A, STMP1, STOM, STRN4, STX1B, SUB1, SUCLA2, SULT1C3, SUPT16H, SUPV3L1, SUSD4, SUV39H1, SUV39H2, SV2C, SWSAP1, SYCE2, SYF2, SYNCRIP, SYNM, SYP, TAAR2, TAAR9, TAF2, TAF9B, TAPT1, TARS1, TAS1R1, TAS2R38, TAS2R39, TAS2R41, TASL, TASOR, TATDN1, TBC1D1, TBC1D15, TBC1D16, TBC1D26, TBC1D28, TBCB, TBCEL, TBL1X, TBX2, TBXA2R, TCERG1, TCF12, TCN2, TCOF1, TCP1, TCP11L2, TEX10, TEX261, TFAP2C, TFDP2, TFF3, TFPI, TGDS, TGFB3, TGFBI, TGM6, TGOLN2, THAP12, THAP3, THAP7, THBS1, THOP1, THSD1, TIFA, TIFAB, TIMELESS, TIMM22, TIMM50, TIMM8A, TIMP4, TLCD5, TLE4, TLR10, TMC3, TMC6, TMEM123, TMEM130, TMEM169, TMEM170B, TMEM184C, TMEM190, TMEM191C, TMEM200A, TMEM208, TMEM243, TMEM245, TMEM79, TMEM86A, TMPRSS11D, TMT1A, TNF, TNFRSF19, TNIK, TNIP1, TNIP3, TNN, TNPO3, TNRC6B, TOGARAM1, TOGARAM2, TOM1, TOMM70, TONSL, TP53BP2, TP53INP1, TPCN1, TPCN2, TPPP, TRA2B, TRAF2, TRAF4, TRAPPC11, TREML1, TRIM13, TRIM4, TRIM67, TRIM74, TRIP13, TRMT1, TRMT10C, TRMT2A, TRMT5, TRMT6, TRPM8, TRPV1, TSC22D3, TSG101, TSLIG3A, TSPAN14, TSPAN4, TSR1, TTC24, TTC28, TTF1, TTLL10, TTLL11, TTLL4, TUBA3C, TUBAL3, TUBB, TUBB6, TUBG1, TUBGCP4, TUBGCP5, TUFM, TWF2, TXNDC9, TYR, U2AF2, UAP1, UBA6, UBE2H, UBE2K, UBE2Q2, UBE2R2, UBE3C, UBE3D, UBL4A, UGT2B4, UGT3A2, UNC5A, UNC93A, UPK3B, UQCRB, UQCRC1, UQCRQ, USF1, USH2A, USP14, USP22, USP29, USP49, USP50, UTP11, UTP4, UTS2B, UXS1, VARS2, VCAM1, VCX, VDAC1, VEZF1, VPS39, VSTM1, VTN, VWA2, WARS2, WASHC3, WASL, WDCP, WDR1, WDR20, WDR45, WDR53, WDR75, WDR82, WDR83, WFIKKN2, WIPF1, WIPF3, WIPI1, WNK3, WWP2, WWTR1, XG, XPO5, XPO6, XRCC3, XRCC6, XRN2, XYLT1, YARS1, YIPF2, YIPF4, YPEL2, YPEL3, YRDC, ZAP70, ZBED6, ZBTB34, ZBTB4, ZC3H18, ZC3H6, ZCCHC7, ZDBF2, ZER1, ZFAND6, ZGPAT, ZMYM2, ZNF121, ZNF155, ZNF182, ZNF184, ZNF215, ZNF217, ZNF233, ZNF264, ZNF304, ZNF331, ZNF350, ZNF354C, ZNF385D, ZNF395, ZNF474, ZNF480, ZNF516, ZNF528, ZNF554, ZNF564, ZNF577, ZNF638, ZNF652, ZNF668, ZNF677, ZNF69, ZNF701, ZNF717, ZNF75D, ZNF77, ZNF775, ZNF791, ZNF799, ZNF804A, ZNF99, ZNRF2, ZPR1, ZRANB1, ZSCAN2, ZSCAN23, ZSCAN26, ZW10

Column: JLB-103-681-s007.xlsx-Supplemental_Table_2-Unnamed_72
Caption: Supporting Information  Click here for additional data file
Genes (1013): ABAT, ABCA1, ABCA5, ABCC1, ABCC3, ABCC5, ABHD3, ABO, ABRA, ABRAXAS2, ABTB3, ACBD6, ACER2, ACLY, ACOT7, ACOXL, ACSM4, ACVRL1, ADAM21, ADGB, ADH4, ADM, ADORA1, ADRA1B, ADTRP, AFM, AGBL3, AJUBA, AKAIN1, AKAP4, AKAP9, AKR1C2, AMHR2, ANGPT2, ANKAR, ANKRD1, ANKRD12, ANKRD30B, ANKRD33, ANKRD35, ANKRD39, ANKRD44, AOAH, AP1M1, APOBEC3F, APOBEC3G, APOH, APOL4, APOO, AREL1, ARHGAP17, ARID1B, ARID5B, ARL11, ARL5C, ARMC9, ART5, ASB12, ASIC4, ASTL, ASXL1, ATG101, ATG2B, ATM, ATP10A, ATP10D, ATP13A1, ATP1A4, ATP6V1E1, ATP6V1G1, ATP7B, ATRIP, BAK1, BATF2, BCAS1, BEGAIN, BICD1, BLOC1S3, BLZF1, BMP2K, BNC1, BOD1L1, BOP1, BRD3OS, BRINP2, BSDC1, C19orf47, C1D, C1GALT1C1, C1QTNF9, C22orf31, C2CD5, C5orf15, C6orf120, C6orf141, C6orf163, CA4, CA5A, CADM3, CALB2, CALCOCO1, CALD1, CALHM1, CALHM4, CAMKK1, CANX, CAPN10, CAPN2, CARD19, CASP1, CASP7, CATSPER3, CBFA2T3, CBX5, CC2D2B, CCDC117, CCDC124, CCDC177, CCDC30, CCDC71L, CCDC86, CCDC88A, CCL1, CCL17, CCL3, CCSAP, CCT2, CD160, CD164L2, CD209, CD274, CD300A, CD40, CD46, CD84, CDC23, CDK2AP1, CDKN1A, CEACAM8, CELA2B, CELSR2, CELSR3, CEP295NL, CEP350, CERS4, CFAP221, CFAP36, CFAP54, CFAP90, CFC1, CFP, CGREF1, CHAMP1, CHRNE, CHST1, CHST2, CIAO1, CIBAR2, CKMT1A, CLCA2, CLDN11, CLEC1A, CLIC4, CLNS1A, CLUH, CMC1, CNEP1R1, CNNM2, CNP, CNRIP1, CNTN5, COL25A1, COL4A2, COL4A6, COLGALT2, COMT, CORO1A, CPA3, CPM, CPNE2, CRAT, CRNN, CRYBB1, CRYBB2, CRYBG2, CSRNP2, CSTF2, CSTF3, CTNNA2, CTSG, CWF19L2, CXCL1, CYBB, CYP2F1, CYP2J2, CYP3A7-CYP3A51P, CYP4F11, CYP7B1, CYTIP, CYYR1, DACH2, DAGLA, DAPK2, DBNDD2, DCBLD2, DDAH2, DDB1, DDT, DDX17, DDX56, DEDD, DEFB114, DEFB116, DEFB4A, DENND2D, DEPTOR, DGKH, DHCR24, DHCR7, DIO1, DISP1, DLG3, DNAH1, DNAH10, DNAJC16, DOCK4, DOP1A, DRAM1, DRD2, DRICH1, DSC2, DST, DSTNP4, DUOX2, DUSP14, DUSP5, DYNC2H1, DYNLT2, E2F4, E2F7, ECEL1, EFCAB14, EFNA4, EGFL8, EIF5A, EIF5A2, EIPR1, ELAVL1, ELAVL4, ELK3, ELL, ELMOD3, ELP2, EML1, EML2, EMP3, ENO1, EPHB4, ERC2, ERFE, ERICH6B, ERLIN1, ETNPPL, EVA1A, EXD1, EXD3, EXOSC10, EXOSC2, F11, FABP2, FADD, FADS1, FADS2, FAHD2B, FAM151B, FAM216B, FAM219A, FAM221A, FAM47B, FAM47C, FATE1, FBP2, FBXL12, FBXO25, FBXO45, FBXO46, FBXO9, FCAR, FGFR3, FIGN, FLRT1, FMR1NB, FOLR3, FOXC1, FOXD1, FPR1, FPR2, FREY1, FSCN2, FSTL1, FTSJ1, GAL3ST1, GBGT1, GBP1, GBP4, GBP6, GC, GCH1, GCM1, GCNA, GCOM1, GDA, GDAP2, GDPD4, GFY, GH2, GIPR, GLYR1, GMPPB, GMPR, GNAZ, GNB3, GOLGA6L4, GOLGA8O, GOLPH3, GON7, GPR17, GPR50, GPR88, GREP1, GRIK4, GRK3, GRM8, GRPR, GSS, GSTT2, GTF2E2, GTSF1, GUCA2A, GZMA, GZMB, H2AC11, H2AP, H2BC21, H2BC26, H3C7, HARS1, HAX1, HBB, HBEGF, HCCS, HDAC5, HDHD3, HEATR5B, HECTD4, HELLS, HEPN1, HERC1, HERC2, HES1, HIPK4, HIRA, HIVEP2, HMBOX1, HMX3, HORMAD1, HOXC11, HPCA, HPDL, HPSE, HRH1, HRH3, HS3ST2, HS3ST5, HSF2BP, HSH2D, HSPA1L, HTN3, HTR3E, HUWE1, HYAL2, ICAM1, ICAM3, IER2, IFI27L1, IFNA17, IFRD2, IFT56, IGFBP3, IGSF23, IL12A, IL15RA, IL1B, IL33, IL4, ILDR2, INA, INSM2, INSYN2A, INTS11, IPMK, IQCF6, IQGAP2, IRAK2, IRAK3, IRF7, IRS2, ISG20, ITPR2, ITPRIPL1, JARID2, JMJD1C, JMY, JPT1, KAT6B, KBTBD3, KCNA4, KCNE1, KCNH4, KCNJ13, KCNK15, KCNK17, KCNMB1, KCTD17, KDM1B, KDM5A, KLF10, KLF6, KLHL2, KLHL3, KLHL38, KLK2, KRABD5, KRT15, KRT18, KRT72, KRT73, KRT77, KRTAP12-2, KRTAP16-1, KY, L1CAM, L3MBTL2, LAIR2, LAMP1, LAT2, LATS2, LBR, LCE6A, LCLAT1, LCN15, LDLRAP1, LHX5, LILRA1, LILRA2, LILRA5, LINGO1, LINGO4, LIX1L, LMNTD1, LOX, LPAR4, LPAR5, LPCAT2, LPIN1, LPIN3, LPP, LRGUK, LRP1, LRP2, LRRC69, LRRC71, LRRC75A, LRRC75B, LRRN2, LRWD1, LSM8, LUZP2, LYRM9, LYZL1, MACF1, MACROH2A1, MAD1L1, MAD2L1BP, MAK16, MAP2K2, MAP3K4, MARF1, MAST3, MAT2A, MATN2, MBD3L1, MCCC2, MCHR2, MED12, MED13L, MEF2A, MEI1, MEIOB, MELTF, MESD, METRNL, MFAP3L, MICAL1, MICALL1, MICB, MIER2, MIIP, MITF, MLKL, MLNR, MLX, MND1, MOB3A, MRGBP, MRGPRX2, MRPL17, MRPL18, MRPL28, MRPL34, MRPL49, MRPS17, MST1, MTF1, MTLN, MTR, MUC19, MUC4, MUS81, MUSTN1, MYADM, MYL12A, MYO1C, MYO1G, MYORG, MYSM1, NAALADL1, NAP1L1, NAPA, NAPG, NBAS, NBPF11, NBPF12, NBPF15, NBPF26, NBPF8, NBPF9, NBR1, NCLN, NCR1, NECAB2, NECTIN2, NEURL1B, NFASC, NFKBID, NFYC, NGB, NGRN, NIBAN2, NIN, NIP7, NIPSNAP1, NIPSNAP3A, NIT2, NKX6-3, NLRP13, NMT2, NOS3, NOTCH2, NOTUM, NOXRED1, NPIPA1, NPIPA5, NPIPB3, NPIPB5, NPM3, NPR3, NR2E1, NR2F1, NRAS, NRM, NRSN2, NSUN3, NT5DC4, NTSR1, NUBPL, NUDT17, NXN, NXPE3, OASL, OLR1, OR10A3, OR10H1, OR11H12, OR1L4, OR2A2, OR2M7, OR2T12, OR2T2, OR2T8, OR4D9, OR4K2, OR5AK2, OR5D13, OR5H6, OR6C1, OR6C2, OR6C3, OR6F1, OR6Q1, OR8B12, OR8D4, ORM1, OSGEPL1, OTOG, OTUD3, OVCH1, OVOL1, PADI3, PAEP, PAFAH1B2, PAGE5, PAK1IP1, PAN2, PAN3, PANK1, PARD3B, PARP12, PCDH9, PCDHB13, PCGF3, PCP4, PCSK1N, PDE4DIP, PDZD11, PDZD7, PELI1, PELI2, PFKP, PGA4, PGBD1, PGK1, PGLYRP1, PGLYRP2, PHC3, PHF3, PHKG2, PHLDB1, PHLPP2, PHOSPHO2-KLHL23, PIK3C3, PIK3IP1, PIM3, PIN4, PITX1, PLA2G3, PLAAT4, PLAC8L1, PLCD4, PLCH1, PLCXD3, PLD1, PLD6, PLEKHG2, PLEKHH1, PLG, PLOD3, PLSCR4, PLXDC2, PMS2, PNP, POFUT3, POLN, POLR1C, POLR3D, POM121L2, POMC, POP1, POTEH, PPFIA3, PPM1G, PPM1H, PPM1K, PPP3CA, PPP3CB, PRAP1, PRDM11, PRDM9, PRDX6, PRICKLE2, PRKAA1, PRMT5, PRND, PRNP, PRP4K, PRPF38A, PRR20A, PRR4, PRRC2B, PRRT1, PSG3, PSG5, PSMA4, PSMB6, PSMB8, PSMC2, PSMC4, PSMD6, PSME3, PSTK, PTBP3, PTGIR, PTPRN, PTPRO, PURA, PVR, PYDC1, QKI, R3HDM2, RAB24, RAB2B, RAB39A, RAB3C, RAD23A, RAD54L2, RAE1, RALB, RALGAPA2, RALGAPB, RANBP1, RAPGEF1, RASAL2, RASGRP4, RBAK, RBFOX2, RBFOX3, RBL2, RBM18, RBM33, RBPMS, RC3H1, RCOR2, RECQL5, REL, RFNG, RGPD6, RGPD8, RGS19, RGSL1, RIPK2, RLN2, RMI2, RNF126, RNF151, RNF216, RNF4, ROBO3, ROBO4, RP1, RP9, RPL23A, RPL39L, RPN2, RPP38, RPRM, RPS26, RPS6KA2, RPS6KA4, RRM2, RRP7A, RRP9, RSPH10B2, RSPRY1, RTCB, RUNX1T1, RUSC1, RUVBL1, S1PR2, SAGE1, SCAMP3, SCIMP, SCO2, SCT, SCUBE2, SDHAF2, SDS, SEC14L6, SELE, SEPTIN1, SERPINB4, SERPINB9, SETDB2, SGCE, SHC3, SHFL, SHROOM4, SIGIRR, SIGLEC12, SIGLEC8, SIKE1, SIRT4, SIRT6, SIX6, SLC10A3, SLC10A5, SLC17A2, SLC1A1, SLC24A1, SLC25A19, SLC25A27, SLC25A37, SLC25A52, SLC26A7, SLC30A4, SLC35F2, SLC38A9, SLC49A4, SLC4A9, SLC50A1, SLC5A9, SLC6A6, SLC6A9, SLC7A5, SLC9A3, SLC9A9, SLFN11, SLN, SMAD4, SMARCC1, SMIM11, SMR3B, SNAPC2, SNRPN, SNX20, SNX21, SNX29, SNX30, SOCS1, SOX12, SPATS2L, SPINK6, SPOCK1, SPRED3, SRC, SRCAP, SRD5A2, SRRM1, SRRM2, SRSF12, SRSF2, SSH2, ST18, ST3GAL3, ST6GALNAC3, STAG2, STARD6, STARD9, STEAP1B, STEAP3, STK31, STK40, STRN4, STT3B, STX11, SULT6B1, SYCP1, SYNJ2BP-COX16, SYTL3, TAGLN3, TAP1, TAS1R3, TAS2R31, TBC1D12, TBCB, TBCD, TBX1, TBXAS1, TEX2, TFCP2, TFG, TGDS, TGM3, THAP8, THEM6, TIFA, TIMCC, TIMM29, TIMM50, TIMP2, TLCD3A, TLE2, TLE3, TLR3, TMED1, TMEM101, TMEM109, TMEM165, TMEM190, TMEM200A, TMEM202, TMEM229B, TMEM240, TMEM43, TMEM52B, TMEM54, TMTC2, TNF, TNFRSF10B, TNFRSF10C, TNIP2, TNKS, TNNT1, TNRC6B, TONSL, TOR1A, TOR1B, TOX3, TP53I3, TPBG, TPBGL, TPCN1, TPD52, TPM4, TRA2A, TRABD, TRAPPC11, TREML2, TRIAP1, TRIM54, TRIM67, TRIO, TRIP6, TRMT2A, TRMU, TRPV4, TSEN34, TSHB, TSPAN3, TSSK6, TTC24, TTC28, TTC3, TTC8, TTC9C, TTLL1, TULP4, TXNDC12, UBA7, UBE2A, UBE2E3, UBR5, UBTD1, UFM1, ULK4, UMOD, UQCRFS1, UQCRH, USP18, USP49, USP6, USP6NL, USP9X, UTP23, UTP4, VMA12, VPS13A, VPS13B, VPS13D, VWA2, WAPL, WDR26, WDR82, WFDC5, WFIKKN2, WIF1, WNT2B, XPNPEP1, XRCC1, YDJC, YLPM1, YWHAG, ZAP70, ZBED8L, ZBTB16, ZBTB47, ZBTB7C, ZC3H13, ZCCHC7, ZFAND6, ZFHX3, ZKSCAN5, ZMAT5, ZMYND10, ZNF200, ZNF292, ZNF296, ZNF354A, ZNF415, ZNF461, ZNF500, ZNF511, ZNF543, ZNF565, ZNF593, ZNF638, ZNF7, ZNF718, ZNRF2, ZRANB2, ZSWIM1, ZSWIM2, ZSWIM7, ZZEF1
